Paper: PMC3389038
Gene lists read by software from the paper's tables and supplementary files (Rummagene). Names were converted to human gene symbols, whatever the organism studied; row order is not kept.

Column: pone.0039726.pdf-1-Protein
Genes (6): HCN1 APOA1 ALB PPBP KRT18 FGA
